Paper: PMC9213747
Source: Rummagene, which extracts columns of genes from supplementary tables. Genes are given as human symbols even where the study used another organism, and not in the table's order.

Column: fcell-10-857045.nxml--Mice_Model
Genes (5): DICER1, PIEZO1, PTPN11, RB1, RBPJ
